Paper: PMC7648929
Gene lists read by software from the paper's tables and supplementary files (Rummagene). Names were converted to human gene symbols, whatever the organism studied; row order is not kept.

Column: BMRI2020-4505720.nxml--Name
Caption: list with gene names, abbreviations, functions, and scores calculated by CytoHubba is shown in **Table 3**  Top 10 hub genes ranked with degreesRPS17RPL26RPS27ACOX7CRPS24RPL31EEF1B2RPS27TOMM7RPL23
Genes (10): EEF1B2, RPL26, RPS27, RPL31, RPL23, RPS24, COX7C, TOMM7, RPS17, RPS27A
